Paper: PMC8373144
Gene lists read by software from the paper's tables and supplementary files (Rummagene). Names were converted to human gene symbols, whatever the organism studied; row order is not kept.

Column: gkab569.nxml--Locus
Genes (8): CNBP HTT NOP56 ATXN10 DMPK HOXD1 FMR1 FXN
